Paper: PMC9330648
Source: Rummagene, which extracts columns of genes from supplementary tables. Genes are given as human symbols even where the study used another organism, and not in the table's order.

Column: 12957_2022_Article_2703.nxml--Gene_markers
Caption: of B cells and different T cells including exhaustion T cells in HNSCC (Table **5**)  Correlation analysis between IL17A and relate markers of immune cellsP.CD8ACD8BCD3DCD3ECD2CD19CD79ACD86CSF1RCCL2CD68IL10NOS2IRF5PTGS2CD163VSIG4MS4A4ACEACAM8ITGAMCCR7KIR2DL1KIR2DL3KIR2DL4KIR3DL1KIR3DL2KIR2DS4HLA-DPB1HLA-DQB1HLA-DRAHLA-DPA1CD1CNRP1ITGAXTBX21STAT4STAT1IFN-γ (IFNG)TNF-α (TNF)GATA3STAT6STAT5AIL13BCL6IL21STAT3IL17AFOXP3CCR8STAT5BTGF-β (TGFB1)PD-1 (PDCD1)CTLA4LAG3HAVCR2GZMB
Genes (52): BCL6, CCL2, CCR7, CCR8, CD163, CD19, CD1C, CD2, CD3D, CD3E, CD68, CD79A, CD86, CD8A, CD8B, CEACAM8, CSF1R, CTLA4, FOXP3, GATA3, GZMB, HAVCR2, HLA-DPA1, HLA-DPB1, HLA-DQB1, HLA-DRA, IL10, IL13, IL17A, IL21, IRF5, ITGAM, ITGAX, KIR2DL1, KIR2DL3, KIR2DL4, KIR2DS4, KIR3DL1, KIR3DL2, LAG3, MS4A4A, NOS2, NRP1, PTGS2, STAT1, STAT3, STAT4, STAT5A, STAT5B, STAT6, TBX21, VSIG4
